Paper: PMC9886283 (part 97 of 238)
Gene lists read by software from the paper's tables and supplementary files (Rummagene). Names were converted to human gene symbols, whatever the organism studied; row order is not kept.

Column: Table1.XLSX-target_module_dn_symbol-Unnamed_53
Caption: Click here for additional data file
Genes (2360): A2M AAMDC AARS1 AASDHPPT AASS ABCA2 ABCB1 ABCB6 ABCC10 ABCD1 ABCD2 ABCF3 ABHD17B ABITRAM ABT1 ACACA ACAD10 ACAD8 ACAN ACBD3 ACD ACE ACKR4 ACLY ACO1 ACOT13 ACOT7 ACOT9 ACP1 ACP5 ACSL3 ACTB ACTG2 ACTN1 ACTR10 ACTR2 ACVRL1 ACYP1 ADAM10 ADAM11 ADAM15 ADAM28 ADAMDEC1 ADAMTS6 ADAMTSL2 ADAMTSL3 ADCY6 ADCY7 ADGRF5 ADGRL3 ADGRL4 ADH5 ADI1 ADIPOQ ADM2 ADTRP AFF1 AFG2B AFG3L2 AFTPH AGO4 AGRN AHCYL2 AHDC1 AHNAK AIMP2 AIP AK2 AK4 AKAP11 AKAP5 AKAP7 AKR1A1 AKR1B1 AKR1C1 AKR7A2 AKT1 ALAS1 ALCAM ALDH18A1 ALDH1A1 ALDH1B1 ALDH3A1 ALDH3B1 ALDH4A1 ALDH9A1 ALDOA ALDOB ALG3 ALG6 ALKBH4 ALMS1 ALOX12 ALPK1 AMIGO2 AMOT AMPD1 ANAPC10 ANAPC15 ANAPC5 ANGEL2 ANGPT1 ANK1 ANKRA2 ANKRD10 ANKRD12 ANKRD26 ANKZF1 ANO2 ANP32B ANP32E ANXA2 ANXA5 ANXA7 AOAH AOC2 AOC3 AOPEP AOX1 AP2B1 AP3B2 AP3D1 AP4E1 AP5Z1 APAF1 APBA3 APBB3 APEX1 APH1B APLP2 APOC1 APOL1 APP APPL1 AQP1 AR ARAP1 ARF4 ARFGAP2 ARFIP2 ARGLU1 ARHGAP1 ARHGAP19 ARHGEF10 ARHGEF11 ARHGEF15 ARHGEF16 ARHGEF2 ARHGEF28 ARHGEF4 ARHGEF40 ARHGEF7 ARID4B ARID5A ARL1 ARL2 ARL2BP ARL3 ARL5A ARL6IP5 ARMC8 ARMCX1 ARNT2 ARPC5 ARSA ARSD ARSF ASAP3 ASB6 ASB9 ASCC3 ASF1B ASGR1 ASMTL ASNS ASNSD1 ASPM ASS1 ATF1 ATF5 ATF6 ATG14 ATG3 ATIC ATMIN ATP10D ATP1A1 ATP1B2 ATP1B3 ATP2A2 ATP2B3 ATP2C1 ATP5F1C ATP5MC2 ATP5PD ATP6V0A1 ATP6V0B ATP6V0D1 ATP6V0E1 ATP6V1D ATP6V1G1 ATP7A ATPAF2 ATRAID ATRX AUH AURKA AURKAIP1 AURKB AUTS2 AVPI1 AVPR1A B3GALT2 B3GALT4 B3GNT3 B3GNT4 B4GAT1 BAALC BABAM1 BACE2 BACH1 BAD BAG1 BAG3 BARX2 BATF3 BAZ1A BBIP1 BBLN BBS9 BCAM BCAN BCAP31 BCAS3 BCL2L11 BCL2L13 BCL7B BCLAF1 BDH1 BEAN1 BECN1 BEST1 BEX3 BEX4 BHLHE41 BICC1 BIRC5 BLCAP BLK BLMH BLNK BLTP2 BLVRA BLZF1 BMP2K BMX BNC1 BNC2 BNIP3L BOP1 BPGM BPHL BRAP BRCA2 BRD3 BRD3OS BRD4 BRD8 BRPF1 BTBD2 BTN3A2 BUD23 BUD31 BZW1 C19orf53 C1QBP C1orf54 C2CD5 C2orf42 C3 C3orf18 C5AR1 C5orf15 CA10 CA4 CA5B CA6 CACNA1D CACNA2D1 CACNA2D3 CACNG2 CAD CADM3 CADM4 CALCOCO1 CALU CALY CAMSAP2 CAND1 CANT1 CAP1 CAPG CAPZA2 CARHSP1 CARMIL1 CARS2 CASC3 CASK CASP1 CASP3 CAST CBFB CBR1 CBR4 CBX3 CBX6 CBX7 CBX8 CBY1 CCDC106 CCDC181 CCDC28B CCDC92 CCL11 CCL23 CCN2 CCNA2 CCNB2 CCND1 CCND3 CCNE2 CCNG2 CCNI CCNT2 CCP110 CCT2 CCT3 CCT4 CCT5 CCT6A CCT7 CD151 CD19 CD1E CD320 CD36 CD40 CD59 CD68 CD81 CD84 CD9 CD93 CDC123 CDC20 CDC23 CDC25B CDC27 CDC37L1 CDC42 CDC42BPA CDC42SE1 CDC45 CDC6 CDCA3 CDCA8 CDH13 CDH16 CDH22 CDH9 CDK1 CDK18 CDK19 CDK4 CDK5R2 CDK7 CDON CDV3 CEBPB CEBPZ CEMIP2 CENPA CENPF CENPM CEP162 CEP170 CEP192 CEP55 CEP57 CEP68 CEP83 CEP85 CERS6 CETN2 CHAC1 CHAD CHAF1A CHCHD3 CHD3 CHERP CHI3L1 CHMP1B CHMP4A CHMP7 CHPF CHPT1 CHST11 CHTOP CHUK CIB2 CIRBP CIRSR CKAP2 CKAP4 CKAP5 CKB CKMT2 CKS2 CLDN3 CLIC4 CLIP2 CLMN CLN6 CLN8 CLPP CLSTN1 CLTA CLTC CMA1 CMTM6 CNDP2 CNIH1 CNNM1 CNNM2 CNOT9 CNP CNR2 CNTNAP1 COA1 COA3 COA7 COASY COG4 COIL COL3A1 COL4A4 COL4A5 COL4A6 COL5A3 COL8A2 COL9A3 COLEC12 COLGALT1 COMMD3 COMMD8 COMMD9 COMP COPA COPB1 COPG1 COPS3 COPS6 COPS7A COQ10B COQ2 CORO1B COTL1 COX17 COX5A COX6B1 COX7A2 COX7C COX8A CPE CPEB1 CPNE3 CPSF4 CPSF6 CPTP CRADD CREB3 CREBBP CREG1 CRHBP CRK CRKL CROCC CRTAP CRYBG2 CRYL1 CRYM CRYZ CRYZL1 CSE1L CSK CSNK1A1 CSNK1E CSNK1G1 CSRNP2 CSRNP3 CSRP1 CSTB CSTF2T CSTPP1 CTCF CTDSP2 CTF1 CTIF CTNNAL1 CTNNBL1 CTNND1 CTNND2 CTNS CTPS1 CTR9 CTSF CTSL CUBN CUL2 CUL4B CUL5 CUL7 CYC1 CYCS CYFIP2 CYP20A1 CYP2R1 CYP46A1 CYP4B1 CYP4F3 CYP7B1 CYTH1 DAAM2 DAG1 DAGLA DAP DAP3 DAPP1 DAZAP1 DBF4 DBF4B DCAF11 DCK DCLK2 DCTD DCTPP1 DCUN1D4 DCXR DDA1 DDAH1 DDB2 DDHD2 DDR2 DDT DDX1 DDX11 DDX24 DDX46 DDX5 DDX54 DEDD DEF6 DENND3 DENND6B DENR DESI2 DGCR2 DGKG DHPS DHRS7 DHX30 DHX40 DHX9 DIDO1 DIO1 DIPK1A DIXDC1 DKK3 DLD DLEC1 DLG3 DLGAP1 DLGAP5 DMAC2 DMPK DNAH7 DNAI4 DNAJA1 DNAJA3 DNAJB2 DNAJB5 DNAJC17 DNAJC24 DNAJC28 DNAJC8 DNAJC9 DNASE1L1 DNASE2 DNM1 DNM1L DNMT1 DNMT3A DNTTIP2 DOCK2 DOK5 DONSON DPAGT1 DPH2 DPM1 DPM2 DPP3 DPY19L1 DPYSL4 DRAP1 DSC1 DSTYK DTL DTX3 DUOX1 DUOX2 DUS1L DUS2 DUSP11 DYNC2I1 DYNLL1 DYRK1A DZIP1 E2F4 E4F1 EBAG9 EBNA1BP2 EBP ECHS1 ECI2 ECT2 EDC3 EDEM1 EDEM2 EDF1 EDNRA EEF1A2 EEF1D EFCAB11 EFCAB14 EFHC1 EFHD1 EFR3A EFR3B EGFL6 EGFL7 EGLN3 EHD3 EHF EHMT2 EIF1 EIF1AX EIF2S1 EIF2S2 EIF3B EIF3D EIF3G EIF3K EIF3L EIF4A1 EIF4B EIF4EBP1 EIF4G2 EIF4G3 EIF5 ELOA ELOC ELOVL1 ELOVL4 ELOVL5 ELP5 EMC2 EMC6 EMC8 EMP3 EN1 ENO1 ENOPH1 ENOSF1 ENPEP EPB41L2 EPHB1 EPHB4 EPS15 ERBB3 ERCC8 ERG28 ERGIC2 ERI2 ERI3 ERLIN1 ERO1A ESM1 ESPL1 ESYT1 ETFA ETFB ETNK1 ETNK2 EXOC7 EXOG EXOSC2 EXOSC9 EXT1 EZH2 F10 F12 F13A1 FA2H FABP6 FADS1 FADS3 FAM110B FAM114A1 FAM131B FAM149B1 FAM162A FAM171A1 FAM216A FAM222B FAM50A FASN FASTKD3 FAU FBL FBLN5 FBXO21 FBXO28 FBXO3 FBXO5 FBXW7 FCER1A FCGR2C FDFT1 FERMT2 FGF9 FGFBP1 FHIT FHL2 FIBP FKBP14 FKBP3 FKBP4 FKBP8 FKBPL FLG FLI1 FLOT2 FLRT3 FLT4 FN1 FN3KRP FOSB FOXC2 FOXK2 FOXL2 FOXM1 FOXN1 FOXO3 FPGS FPR3 FRAT1 FRK FRMPD4 FSTL1 FTL FTSJ1 FUT1 FUZ FXN FXR2 FXYD3 FXYD5 FZD1 FZD5 FZD9 G3BP1 G6PC3 GAA GAB1 GABBR1 GABPB1 GABRA1 GABRA2 GABRA3 GABRA4 GADD45GIP1 GALNT10 GALNT6 GALT GAP43 GAPVD1 GATAD2A GCA GCDH GCK GCKR GCLM GCNT1 GCNT3 GDF15 GEMIN2 GFOD1 GFPT1 GGCT GGPS1 GGT1 GID4 GINS1 GIPC2 GJA1 GJA5 GLB1 GLOD4 GLRX2 GLT8D1 GLUD1 GMDS GMFG GMNN GMPPA GMPR GNA13 GNAI2 GNAS GNB5 GNE GNG5 GNL3 GNPDA1 GOLGA3 GOLGA7 GOLIM4 GOLPH3 GOLT1B GPAA1 GPALPP1 GPATCH3 GPC4 GPR107 GPR153 GPR63 GPRASP1 GPRASP3 GPX4 GRAP GRB7 GREB1L GRHPR GRIA2 GRIK1 GRIN2C GRK2 GRK3 GRN GRPEL1 GSDMD GSE1 GSS GSTA4 GTF2A2 GTF2E2 GTF2F1 GTF2H5 GTPBP8 GYG2 GZMH GZMK H1-10 H1-3 H2AC13 H2AC25 H2AC6 H2AZ1 H2BC12 H2BC21 H2BC9 HACD2 HACD3 HADH HADHA HAND2 HAPLN2 HARS1 HAS1 HAUS4 HAX1 HBP1 HCFC1 HCN2 HDAC11 HDAC2 HERC4 HES2 HFE HIF3A HIGD1B HIRA HJURP HK1 HK2 HLA-A HLA-DMA HLF HMG20B HMGB1 HMGB2 HMGCR HMGCS1 HMGN2 HMOX1 HNRNPA1 HNRNPA2B1 HNRNPAB HNRNPDL HNRNPF HNRNPH1 HNRNPM HNRNPU HOMER1 HOMER3 HOPX HOXA10 HOXC13 HOXC5 HOXD3 HPF1 HPSE2 HRH1 HRH3 HRK HSD17B10 HSD17B11 HSD17B7 HSD17B8 HSF4 HSP90B1 HSPA12A HSPA14 HSPA6 HSPA8 HSPB1 HSPB3 HSPBAP1 HSPBP1 HSPD1 HTATSF1 HTN3 HUWE1 HYAL1 HYAL2 IARS1 IARS2 ICMT IFI16 IFI44 IFNAR1 IFNGR2 IFRD2 IFT25 IGF2R IGFBP6 IGSF3 IL20RA IL22RA1 IL24 IL32 IL36R ILF3 ILK IMPA1 IMPDH1 IMPDH2 INF2 INO80B INPP1 IP6K2 IPCEF1 IPO13 IPO5 IQCB1 IQSEC3 IRAK1 IREB2 IRF1 IRF6 IRF9 IRS2 ISCU ITFG1 ITGAE ITGAM ITGAV ITGB1BP1 ITGB1BP2 ITGB2 ITGB5 ITPKC ITPR3 ITSN2 JADE2 JAG1 JCAD JMJD6 JOSD1 JPH2 JPT1 JTB JUP KANK2 KARS1 KAT7 KATNIP KAZN KBTBD4 KCNAB3 KCNB1 KCNC4 KCTD14 KCTD7 KDELR2 KDM4A KDM5C KDM7A KDSR KHSRP KIAA0040 KIF11 KIF14 KIF18B KIF20A KIF20B KIF3B KIF3C KIF5B KIRREL1 KL KLF8 KLHL22 KLRC3 KPNA2 KPNA3 KPNA4 KPNA5 KRI1 KRR1 KRT10 KRT14 KRT18 KRT23 KRT31 KRT32 KRT7 KRT75 KRT8 KRT9 KYAT1 L2HGDH LACTB2 LAD1 LAIR1 LAMB1 LAMB4 LAMC1 LAMTOR2 LAP3 LAPTM4A LARP6 LARS1 LARS2 LATS1 LBR LCAT LCMT2 LDHB LEPR LEPROT LETM1 LFNG LGALS3BP LGMN LIG1 LIG3 LILRB3 LILRB4 LIN37 LIPA LMNA LMNB2 LMO3 LPAR6 LPCAT3 LPGAT1 LPP LRCH4 LRIF1 LRP10 LRP2 LRP3 LRPAP1 LRRC17 LRRC23 LRRC41 LRRC59 LSM3 LSM4 LSM5 LSM6 LST1 LTBP3 LYPLA1 LYRM2 MACF1 MAD2L1 MAD2L1BP MAG MAGED1 MAGI2 MALT1 MAN2A1 MAN2C1 MAOA MAP1B MAP2K5 MAP2K7 MAP3K4 MAP3K9 MAP4K2 MAP4K3 MAP4K4 MAP9 MAPK10 MAPK8IP2 MAPK9 MAPKBP1 MAPRE3 MARCKSL1 MARK4 MAST1 MAST4 MAT2B MATR3 MAVS MBNL1 MBTD1 MCM10 MCM2 MCM3 MCM4 MCM5 MCM6 MCM7 MCM9 MCTP1 MCUR1 MDH2 MEAK7 MECP2 MED1 MED12 MED15 MED18 MED9 MEPCE MEST MFAP2 MFF MFSD6 MGA MGAT2 MGAT4A MICA MICALL1 MICB MICU1 MID1IP1 MID2 MIF MIS12 MIS18A MITF MKI67 MKRN2 MLEC MLLT3 MLST8 MMD MMP15 MMP17 MMP2 MMP24 MMP27 MMP28 MNS1 MOGS MON1B MOSPD1 MOSPD3 MPC2 MPHOSPH6 MPHOSPH8 MPPED1 MPRIP MPZL1 MR1 MRNIP MRPL12 MRPL15 MRPL17 MRPL19 MRPL20 MRPL23 MRPL24 MRPL39 MRPL42 MRPL57 MRPL58 MRPS12 MRPS15 MRPS16 MRPS2 MRPS27 MRPS30 MRPS35 MRPS7 MSMO1 MSN MSR1 MSX1 MT1X MTA1 MTCH2 MTERF3 MTERF4 MTF2 MTFR1 MTHFD1 MTHFD2 MTHFS MTHFSD MTMR12 MTMR3 MUL1 MVK MVP MXD3 MXRA7 MYBBP1A MYBL1 MYBPH MYC MYCBP MYH7B MYL6 MYO9B MYOZ1 MYOZ2 MZB1 NAGLU NALF1 NAPA NCAPG2 NCAPH NCBP1 NCBP2 NCF2 NCKIPSD NCOA1 NCOA3 NDFIP1 NDRG4 NDUFA1 NDUFAB1 NDUFAF3 NDUFB11 NDUFB3 NDUFC1 NDUFS1 NDUFS3 NDUFS4 NDUFS7 NDUFS8 NEFM NEK11 NEK2 NELFB NELFCD NENF NET1 NEU3 NFIB NFKB1 NGFR NHERF1 NHLH1 NHP2 NID1 NID2 NIF3L1 NIN NINJ2 NIPBL NIPSNAP1 NIT1 NIT2 NKX3-1 NLGN4X NLGN4Y NME4 NMI NMT2 NNT NOC4L NOD1 NOL9 NOLC1 NONO NOP10 NOP14 NOP56 NOSIP NOVA1 NPC1 NPC2 NPDC1 NPHP4 NPIPA1 NPM3 NPRL2 NPTX2 NR2F2 NR2F6 NR6A1 NRAS NRDC NRDE2 NRIP1 NRL NRP1 NSD2 NSDHL NSL1 NSMF NT5C NUAK1 NUDC NUDCD3 NUDT13 NUDT15 NUDT3 NUP205 NUP214 NUP62 NUP62CL NUP85 NUP88 NUP93 NUSAP1 NVL OARD1 OAT OCEL1 ODC1 OGFOD3 OGG1 OIP5 OLFML3 OPLAH OPN3 OPRL1 OR12D2 ORC5 OSBP2 OSBPL10 OTUB2 OVOL1 OVOL2 OXA1L OXLD1 OXSR1 P2RX5 P2RY14 P3H2 PA2G4 PABPC1 PAF1 PAFAH1B1 PAFAH1B3 PAICS PAK1IP1 PAK5 PALMD PAPOLA PAPPA PAQR6 PARG PARK7 PARP1 PARP2 PATJ PATZ1 PAX3 PAXIP1 PBXIP1 PCBD1 PCCB PCDH7 PCDHA9 PCLAF PCLO PCM1 PCMT1 PCMTD2 PCNA PCNP PCYOX1L PDCD1LG2 PDCD2 PDCD4 PDE1C PDE2A PDE4D PDE5A PDE6B PDGFA PDHB PDHX PDLIM1 PDLIM2 PDLIM4 PDS5A PDZK1IP1 PDZRN3 PEA15 PEBP1 PEMT PER1 PES1 PEX11B PEX13 PFDN5 PFN1 PGAM1 PGBD5 PGM1 PGP PHACTR4 PHB1 PHC1 PHF20L1 PHF21A PHGDH PHIP PHLPP2 PI4K2A PIERCE1 PIGP PIGR PIK3C3 PIK3IP1 PIN1 PIP4K2A PIP4K2B PITPNB PJA2 PLA2G3 PLA2G4A PLAAT3 PLAG1 PLAU PLCB2 PLCL1 PLCXD1 PLEC PLEKHA5 PLEKHG6 PLEKHM1 PLEKHO1 PLEKHO2 PLGRKT PLK1 PLOD3 PLP2 PLXNC1 PMM1 PMPCB PMS1 PNKP PNMT PNN PNP PNPLA2 PNPLA6 POLA1 POLD1 POLD2 POLDIP3 POLE3 POLR1D POLR1E POLR2A POLR2D POLR2G POLR2I POLR2L POLR3D POLR3F POLR3K POP5 PPA2 PPARA PPCDC PPDPF PPFIBP2 PPIA PPIE PPIF PPIH PPIL2 PPP1CA PPP1R12A PPP1R17 PPP1R37 PPP1R3A PPP1R8 PPP1R9A PPP2R3B PPP2R3C PPP2R5E PPP4R2 PPP6R2 PRAF2 PRAMEF10 PRC1 PRDM13 PRDX1 PRDX2 PRDX4 PREB PRELID3B PREP PRKACA PRKAG1 PRKAG2 PRKAR2A PRKAR2B PRKCG PRKCSH PRKD3 PRKG1 PRKRA PRKX PRMT1 PRMT5 PROCR PRODH PRODH2 PRORP PROX1 PRPF39 PRPF4 PRPF6 PRPF8 PRPS2 PRR14 PRR3 PRR36 PRR5 PRR7 PRRC2A PRSS12 PRSS23 PRSS53 PSG2 PSMA1 PSMA3 PSMA4 PSMB10 PSMB2 PSMB4 PSMB8 PSMB9 PSMC3 PSMC6 PSMD1 PSMD11 PSMD4 PSMD9 PSME1 PSME2 PSME3 PSMF1 PSMG1 PSTPIP1 PTCH1 PTGDS PTGER4 PTGFR PTH1R PTK6 PTMA PTP4A2 PTPN11 PTPN18 PTPN21 PTPRCAP PTPRF PTPRK PTPRN PTPRO PTPRT PTS PTTG1 PUF60 PUM1 PUS1 PVR PWP1 PXDN PXMP2 PYCARD PYGB PYGM PYGO1 PYROXD1 QRSL1 QTGAL QTMAN R3HCC1L RAB11A RAB11FIP2 RAB1A RAB28 RAB36 RAB38 RAB4A RAB5IF RABGGTA RABIF RACK1 RAD23A RAD51 RAD52 RAD54B RAE1 RAF1 RALA RALB RALGAPA1 RALGDS RAN RANBP1 RANBP10 RANBP3 RAP1GAP RAPGEF3 RAPGEF4 RARRES1 RASAL2 RB1CC1 RBBP5 RBBP6 RBBP7 RBM10 RBM14 RBM23 RBM25 RBM34 RBM5 RBM8A RBMS2 RBPJ RDH11 RDH5 RECQL4 REEP2 REEP5 RELA RELB RENBP RER1 RETREG3 RFC2 RFC3 RFC5 RFPL2 RFTN1 RFX2 RFX3 RGN RGS11 RGS12 RGS14 RGS17 RGS5 RHBDF1 RHBG RHEB RHOA RHOQ RHOT2 RIC3 RITA1 RMI1 RNASEH2A RNASEL RNF220 RNF24 RNF25 RNF39 RNF4 RNH1 RNMT RNPS1 ROBO1 ROBO4 ROCK2 ROM1 RPA1 RPA3 RPGRIP1L RPH3A RPIA RPL12 RPL14 RPL15 RPL24 RPL27 RPL27A RPL31 RPL35 RPL35A RPL36 RPL36AL RPL37 RPL41 RPLP0 RPLP1 RPN1 RPP30 RPP40 RPRD2 RPS12 RPS14 RPS16 RPS19 RPS21 RPS23 RPS27 RPS27L RPS29 RPS3A RPS4X RPS4Y1 RPS6 RPS6KA2 RPS6KA6 RPS8 RPSA RRAGA RRAGB RRM1 RRP1 RRP15 RRP1B RRS1 RSAD1 RSU1 RTL8C RTN2 RTN3 RTRAF RUBCNL RUFY3 RUNDC3B RUSC2 RUSF1 RUVBL1 RWDD2B RXRG RXYLT1 S100A5 S100A6 S1PR5 SAC3D1 SACM1L SACS SAE1 SALL2 SAMD14 SAMD9 SAMSN1 SARDH SCAF4 SCAF8 SCAMP5 SCAND1 SCAP SCARA3 SCARB1 SCGB1D2 SCGN SCML1 SCN1A SCN4A SCO2 SCPEP1 SCRN1 SCRN3 SDC1 SDF2 SDHB SDHC SEC13 SEC14L1 SEC16A SEC23A SEC23B SEC24D SEC61A1 SEC61G SEC63 SECISBP2L SEH1L SEL1L SELPLG SEMA4C SEMA5A SEMA6D SERBP1 SERINC3 SERPINB1 SERPINB6 SERPINE2 SERTAD3 SETD5 SETDB1 SF3A1 SF3B2 SF3B4 SGCA SGPP1 SH2D3A SH3BGR SH3BGRL3 SHCBP1 SHLD2 SIDT1 SIGLEC8 SIGMAR1 SIK3 SIPA1L3 SIRT5 SIVA1 SKAP1 SKIC2 SKP1 SLC12A5 SLC12A9 SLC13A3 SLC15A3 SLC19A2 SLC1A2 SLC1A6 SLC22A17 SLC22A5 SLC24A2 SLC25A13 SLC25A28 SLC25A3 SLC25A4 SLC25A46 SLC25A6 SLC27A3 SLC27A5 SLC28A3 SLC2A6 SLC30A5 SLC35B1 SLC35D2 SLC35H1 SLC38A2 SLC39A1 SLC39A4 SLC39A6 SLC3A2 SLC4A1AP SLC4A3 SLC61A1 SLC66A2 SLC6A11 SLC6A12 SLC6A8 SLC6A9 SLC75A1 SLC7A8 SLC8A2 SLC9A6 SLCO1C1 SLCO2A1 SLIRP SLTM SMAGP SMC1A SMC4 SMG5 SMG7 SMIM8 SMPDL3B SMS SNAI2 SNAP23 SNCB SNRNP40 SNRPA SNRPA1 SNRPC SNRPD1 SNRPE SNRPF SNX6 SOCS3 SORCS3 SOS1 SOX13 SOX15 SOX2 SOX3 SP1 SP100 SP3 SP4 SPAG7 SPATA6 SPATS2L SPC25 SPCS3 SPDEF SPDL1 SPEG SPG7 SPOCK2 SPOCK3 SPON2 SPR SPRED2 SPSB1 SPSB3 SPTLC1 SRCAP SRD5A1 SRF SRGAP3 SRP54 SRPRB SRPX2 SRRD SRRT SRSF1 SRSF3 SRSF6 SRSF7 SS18L2 SSBP1 SSBP3 SSNA1 SSRP1 SST SSX7 ST6GALNAC2 ST6GALNAC4 ST7 STAMBP STAP2 STAT3 STEAP3 STIP1 STK16 STK25 STK38L STK4 STMN1 STOML2 STON1 STRADA STXBP1 STXBP2 STXBP5L STYK1 SUCLG1 SUCLG2 SUGP1 SULT1A2 SUMO1 SUMO3 SUPT5H SUPV3L1 SUSD4 SUV39H1 SVEP1 SYNCRIP SYNPO SYPL1 SYT1 SYT13 SZT2 TACC3 TADA3 TAF1A TAF4B TAGLN TAGLN2 TAGLN3 TAL1 TAPBP TBC1D19 TBC1D2B TBC1D4 TBCD TBKBP1 TBL2 TBP TBX5 TBXA2R TCEA2 TCEAL4 TCF21 TCP1 TDP1 TECR TEDC2 TEF TEFM TEKT2 TENM3 TENT4A TERF2IP TES TET3 TFAM TFAP2A TFB1M TFB2M TFCP2L1 TFDP1 TFE3 TFIP11 TFPI2 TGFBI TGFBR3 TGOLN2 THADA THAP10 THAP11 THAP7 THBS1 THBS3 THBS4 THEM6 THOC2 THOC7 THTPA THYN1 TIMELESS TIMM10 TIMM17A TIMM23 TIMM9 TIMP1 TIPIN TJAP1 TJP1 TK1 TK2 TKT TLCD3A TLE1 TLK1 TLR5 TM4SF1 TM9SF2 TMA16 TMBIM6 TMCO1 TMCO6 TMED10 TMED2 TMED3 TMEM109 TMEM11 TMEM123 TMEM127 TMEM14A TMEM151B TMEM183A TMEM185B TMEM254 TMEM33 TMEM35A TMEM45A TMEM50A TMEM74B TMEM94 TMEM97 TMPO TMPRSS2 TMPRSS3 TMSB10 TMUB2 TNFAIP6 TNFRSF12A TNFRSF14 TNFRSF17 TNFRSF21 TNFSF8 TNIP1 TNMD TNN TOM1L2 TOMM20 TOMM34 TOMM70 TOP1 TOP2A TOP6BL TP53 TP53BP2 TPI1 TPM1 TPP2 TPPP3 TPST1 TRAF3IP2 TRAK2 TRANK1 TRAP1 TRAPPC13 TRAPPC3 TRIAP1 TRIB1 TRIB3 TRIM2 TRIM22 TRIM25 TRIM28 TRIM29 TRIM36 TRIM45 TRIM46 TRIM62 TRIM66 TRIP13 TRMT112 TRMT13 TRMT2B TROAP TRPC6 TSC22D2 TSHZ2 TSKS TSNAX TSPAN3 TSPAN4 TSPAN6 TSR1 TTC1 TTI1 TTLL5 TTLL7 TUBA8 TUBB TUBB3 TUBB4B TUBG1 TUBGCP2 TUFM TUSC2 TUSC3 TUT1 TUT4 TUT7 TXLNA TXN TXNL4A TXNRD1 TYK2 TYMS U2AF2 UBAP1 UBAP2 UBB UBE2A UBE2B UBE2E1 UBE2I UBE2M UBE2N UBE2S UBE2V2 UBE2Z UBE3C UBE4A UBL4A UBP1 UBXN6 UBXN7 UCK2 UFM1 UGCG UGDH UGT8 UMPS UNC13A UNC5B UNG UPB1 UPP1 UQCRH URM1 USF2 USP1 USP10 USP22 USP25 USP27X USP33 USP49 USP7 UTP11 UTP18 UXS1 UXT VAMP8 VARS1 VAT1 VAV2 VDAC1 VEGFA VGF VILL VPS26A VPS28 VPS35L VPS37C VRK1 VSIG4 WAC WARS2 WASF1 WASHC4 WASHC5 WBP4 WDHD1 WDR1 WDR12 WDR18 WDR25 WDR26 WDR37 WDR46 WDR47 WDTC1 WIPF2 WIPI2 WIZ WNT4 WNT5B WNT7A WSB2 WWC1 WWC3 WWTR1 XDH XPO1 XPOT XRCC1 XRCC5 YBX3 YIPF3 YIPF4 YKT6 YME1L1 YPEL1 YPEL5 YTHDF1 YWHAE YWHAH YWHAZ YY1 YY1AP1 ZBED2 ZBED4 ZBTB24 ZBTB3 ZBTB32 ZBTB44 ZC2HC1C ZC3H11A ZC3H14 ZC3H4 ZC4H2 ZDHHC6 ZFHX3 ZFP36L1 ZFR ZFR2 ZFTRAF1 ZFYVE21 ZFYVE26 ZKSCAN3 ZKSCAN7 ZKSCAN8 ZMAT3 ZMPSTE24 ZMYM2 ZMYM4 ZMYND11 ZNF124 ZNF132 ZNF142 ZNF143 ZNF154 ZNF165 ZNF184 ZNF202 ZNF207 ZNF219 ZNF232 ZNF250 ZNF264 ZNF3 ZNF34 ZNF343 ZNF365 ZNF391 ZNF394 ZNF395 ZNF423 ZNF440 ZNF45 ZNF506 ZNF512B ZNF557 ZNF571 ZNF574 ZNF580 ZNF586 ZNF654 ZNF672 ZNF675 ZNF74 ZNF768 ZNF821 ZNHIT3 ZSWIM8 ZWINT
